Source: Rummagene, which extracts columns of genes from supplementary tables. Genes are given as human symbols even where the study used another organism, and not in the table's order.

Genes (675): A3GALT2 AADAT ABAT ABCC10 ABCC12 ABCC5 ABCF1 ABHD16A ABI3BP ABT1 ACAT1 ACSL1 ACSS2 ACTR3B ACVR1B ACVRL1 ADAM15 ADAMTS5 ADCY7 ADGRG5 ADGRL1 ADSL AFF1 AGER AGPAT1 AHCY AHI1 AIF1 AK9 ANKRD11 AP2A1 APLP2 APOLD1 APOM ARHGAP25 ARHGAP45 ARHGEF28 ARID1B ARID3B ARL14 ARMC2 ASGR1 ATAT1 ATF6B ATF7IP ATF7IP2 ATM ATMIN ATP1B1 ATP5PO ATP6V1G2 ATP8B4 ATRIP BAG6 BATF3 BAZ2B BCL2 BCL2L1 BCL2L15 BCO1 BICDL2 BRD2 BTN1A1 BTN2A1 BTN2A2 BTN3A2 BTN3A3 BTNL2 C11orf65 C14orf132 C16orf46 C19orf67 C2 C20orf203 C3orf80 C6orf136 C6orf15 C8orf90 CAB39 CADM1 CALCOCO1 CARD18 CARMIL1 CASP3 CCDC102A CCDC12 CCDC167 CCDC71 CCHCR1 CCND3 CCSER2 CD164 CD226 CD302 CD69 CENPN CENPQ CENPU CENPW CEP57L1 CEP97 CFAP184 CFB CFLAR CLEC2D CLIC1 CLK3 CLN3 CLPTM1L CMC2 CMKLR2 CNEP1R1 CNOT4 CNTN6 COL11A2 COL4A3 COX4I2 CPNE9 CPS1 CRIP3 CSMD1 CSNK2B CSPG5 CTCF CTNNA1 CUL5 CX3CR1 CXCR4 CXXC4 CYP21A2 CYP4F12 CYRIA CYRIB CYTH1 DAG1 DCDC1 DDAH2 DDR1 DDX39B DDX60L DEFB115 DEFB116 DEFB118 DEFB119 DEFB121 DEFB123 DEFB124 DHX16 DIO3 DIS3L DLG2 DLK1 DLL3 DNAH2 DNER DOCK2 DPP10 DSC3 DSCAM DUSP15 DXO DYNC2LI1 DYNLRB1 EDC3 EHMT2 ELF1 ELMO1 ELP6 EOMES EPM2A ERAP1 ERAP2 ERBIN ERICH6 ETS1 EXPH5 FAIM FAM117A FAM3C FANCL FBRS FBXO28 FBXO36 FGFR1OP2 FHIP1A FIG4 FKBPL FLOT1 FLT3 FOXA2 FOXS1 FSTL4 FSTL5 GABBR1 GAL3ST1 GATA2 GATA6 GBA3 GCSH GGT7 GLRX3 GNL1 GPANK1 GPC5 GPSM3 GSDMC GSG1L GSS GTF2E2 GTF2H4 H1-5 H2AC14 H2AC15 H2AC16 H2AZ2 H2BC11 H2BC13 H2BC14 H2BC15 H2BC17 H2BC6 H3C10 H3C11 H4C11 H4C12 H4C13 H4C6 H4C8 HAPSTR1 HBS1L HEATR3 HEMK2 HLA-A HLA-B HLA-C HLA-DMA HLA-DMB HLA-DOA HLA-DOB HLA-DPA1 HLA-DPB1 HLA-DQA1 HLA-DQA2 HLA-DQB1 HLA-DQB2 HLA-DRA HLA-DRB1 HLA-E HLA-F HLA-G HM13 HMGN3 HMGN4 HOXA13 HOXA2 HOXA3 HOXA7 HOXA9 HPCA HRH2 HS3ST3A1 HSF5 HSPA1A HSPA1B HSPA1L HTR2A HTR3B HYCC2 ICAM1 ID1 IER3 IFIT5 IHO1 IKZF1 IL12A IL27 IL27RA IL2RB IMPG2 INHBB INTS13 IP6K2 IP6K3 ITCH ITGA5 ITGB3BP ITPR2 ITPR3 JARID2 JMJD1C JRKL KAT7 KCNA2 KCNA3 KCNE4 KCNJ18 KDM6B KHDRBS2 KIF20B KIFC1 KIT KLHL18 KLRB1 KPNA3 KPNA4 KRABD3 KRI1 KRTAP11-1 LCORL LEMD2 LILRA1 LILRB1 LIPA LNPEP LPP LRRC4C LSM2 LSM3 LST1 LTA LTB LTBR LUZP2 LY6G5B LY6G6F LY6G6F-LY6G6D LY75 LY75-CD302 MAB21L3 MACROH2A1 MAD1L1 MAD2L1 MAGI2 MAP1LC3A MAP1LC3B2 MAP2K1 MARCHF7 MAS1L MBNL1 MCCD1 MDC1 MECOM MGRN1 MICA MICAL1 MICB MKI67 MMUT MOG MOK MPHOSPH6 MPIG6B MRC1 MRPS6 MRTFA MSANTD2 MSC MSH5 MSI2 MTMR4 MUC21 MUC22 MYB MYC MYCN MYLK2 MYO1G NAA38 NBEAL2 NBPF8 NCKAP1L NCOA1 NCOA2 NCOA6 NCR3 NDST4 NDUFAF6 NELFE NEU1 NFE2 NFKB1 NFKBIL1 NGF NIF3L1 NINJ2 NKD2 NOTCH4 NPAT NPEPL1 NRBF2 NREP NRIP1 NRM NRXN3 NUP205 NUPR1 NXN NXPE3 OR11A1 OR14J1 OR2B2 OR2B3 OR2B6 OR2B8 OR2H1 OR2I1 OR2J1 OR2J2 OR2J3 OR2W1 OR5V1 ORC2 OTUD1 PABPC4L PALD1 PALM3 PARP1 PARP11 PBX2 PCDH7 PCNP PDE1B PDE7B PDX1 PDXDC1 PDZD2 PFKFB4 PGBD1 PHC2 PHF1 PIGU PIK3C2A PIK3CB PIK3CD PLA2R1 PLBD1 PLSCR5 PMF1-BGLAP POGLUT3 POLR1H POLR2A POM121L2 POU5F1 PPARA PPIA PPIL3 PPIL6 PPP1R11 PPP1R18 PPP2CB PPT2 PRDM16 PRIMPOL PRKAR1A PRR3 PRRC2A PRRT1 PSMA6 PSMB8 PSMB9 PSMD3 PSORS1C1 PTH1R PTH2R PTPN23 PTPRC PTPRT PURB PZP QKI QRICH1 RAB2A RAB39A RABIF RBPMS RCBTB1 REEP3 REM1 RHOA RING1 RIPOR1 RIPOR2 RMND1 RNF123 RNF144A RNF19A RNF19B RNF220 RNF39 RNF43 RNF5 RORA RPL4 RPN1 RPP21 RRAGC RSPO3 RTKN2 RTTN RUMY2 RUNX1 RXRB S1PR1 S1PR5 SAMHD1 SCAND3 SCAP SCARB1 SCML4 SELENOT SEMA3C SEMA3F SEMA4A SEMA6A SENP7 SEPTIN4 SERP1 SERPING1 SETBP1 SETD2 SFTA2 SGF29 SGIP1 SH2D4A SH3PXD2A SHANK2 SHISA5 SKAP2 SKIC2 SLC12A7 SLC16A14 SLC22A7 SLC25A20 SLC25A21 SLC25A44 SLC30A10 SLC35B1 SLC35F4 SLC39A11 SLC44A4 SLC6A18 SLC6A19 SLC6A3 SLC7A10 SLIT1 SMIM23 SMIM40 SMPD2 SMUG1 SNAPC5 SNX9 SOBP SOX5 SP100 SP110 SP140 SP140L SPAG16 SPDL1 SPMIP7 SPRY2 SRCAP STMP1 STN1 STUM STXBP4 SUCLG1 SULT1A2 SUMF1 SYF2 SYNGAP1 TAC4 TADA2B TAF8 TAFA5 TAP2 TAPBP TBC1D14 TCF19 TCL1A TCL1B TECPR2 TENT4B TERT TET2 TEX14 TEX15 THADA TIPIN TM7SF3 TMEM229A TMEM54 TMEM74 TMEM88 TMPRSS2 TNF TNFSF12-TNFSF13 TNFSF15 TNFSF8 TNS3 TNXB TP53 TPX2 TRIM10 TRIM15 TRIM26 TRIM27 TRIM31 TRIM39 TRIM39-RPP21 TRIM40 TRIM59 TRIP12 TRMT10C TRPA1 TRPC3 TSBP1 TSC22D2 TSPAN11 TTC21A TTC28 TTLL9 TUBB TUNAR TWSG1 UBD UBE2E2 UBL7 UGCG UQCC2 UQCRC1 USP22 USP36 USP4 USP7 VARS1 VARS2 VWA7 WDR27 WDR72 WHR1 WIPI1 WRN ZBTB20 ZBTB24 ZBTB9 ZCWPW1 ZDBF2 ZFHX3 ZFP36L2 ZFP57 ZKSCAN3 ZKSCAN4 ZKSCAN8 ZMIZ2 ZMYND8 ZNF165 ZNF184 ZNF311 ZNF318 ZNF322 ZNF337 ZNF385A ZNF391 ZNF45 ZNF467 ZNF485 ZNRF3 ZSCAN12 ZSCAN16 ZSCAN23 ZSCAN26 ZSCAN31 ZSCAN9 ZWILCH
Column: 41467_2025_64236_MOESM3_ESM.xlsx-S3_lead_hits_across_CH-Unnamed_12

Genes (6): NRIP1 PRDM16 SCARB1 SMC4 TCL1A TERT
Column: 41467_2025_64236_MOESM3_ESM.xlsx-S4_Finemapping-Unnamed_2

Genes (1683): A1CF ABCB1 ABI1 ABL1 ABL2 ABO ABRAXAS1 ACE ACIN1 ACKR3 ACOXL ACSL3 ACTA2 ACTB ACTG1 ACTN1 ACTR1A ACVR1 ACVR1B ACVR2A ADA ADCY9 ADH1B ADORA3 ADRA1A ADRA1B ADRA1D ADRA2A ADRA2B ADRA2C ADRB1 ADRB2 ADRB3 AFDN AFF1 AFF3 AFF4 AGER AGGF1 AGK AGTR1 AGTRAP AJUBA AKAP9 AKT1 AKT2 AKT3 ALB ALDH2 ALDH5A1 ALK AMER1 ANGPT1 ANGPT2 ANK1 ANKLE1 ANKRD11 AP2M1 AP3B1 APBB1IP APC APOB APOBEC3A APOBEC3B APOM AR ARAF AREG ARHGAP26 ARHGAP35 ARHGAP5 ARHGEF10 ARHGEF10L ARHGEF12 ARHGEF5 ARID1A ARID1B ARID2 ARID5B ARNT ARRB1 ARRB2 ASH1L ASPSCR1 ASXL1 ASXL2 ATF1 ATF7IP ATG7 ATIC ATM ATP1A1 ATP1B2 ATP2B3 ATP4A ATP5F1A ATR ATRX ATXN2 ATXN7 AURKA AURKB AVPR2 AXIN1 AXIN2 AXL B2M BABAM1 BACH2 BAG4 BAK1 BAP1 BARD1 BAX BAZ1A BAZ1B BCAR1 BCL10 BCL11A BCL11B BCL2 BCL2L1 BCL2L11 BCL2L12 BCL2L2 BCL2L2-PABPN1 BCL3 BCL6 BCL7A BCL9 BCL9L BCLAF1 BCOR BCORL1 BCR BID BIRC2 BIRC3 BIRC6 BLK BLM BMF BMI1 BMP2 BMP4 BMP5 BMPR1A BOC BPIFB2 BRAF BRAP BRCA1 BRCA2 BRD3 BRD4 BRD7 BRIP1 BTC BTG1 BTK BTNL2 BUB1 BUB1B C1GALT1 C1GALT1C1 C9 CA9 CABLES2 CACNA1B CACNA1D CACNA2D1 CALR CAMTA1 CANT1 CARD11 CARS1 CASP10 CASP3 CASP8 CASP9 CBFA2T3 CBFB CBL CBLB CBLC CBX7 CBX8 CCDC170 CCDC6 CCHCR1 CCNA1 CCNA2 CCNB1IP1 CCNC CCND1 CCND2 CCND3 CCNE1 CCR4 CCR6 CCR7 CD19 CD209 CD22 CD274 CD28 CD33 CD38 CD3D CD3E CD3G CD4 CD52 CD58 CD74 CD79A CD79B CD80 CD86 CDC20 CDC37 CDC42 CDC73 CDCA7L CDH1 CDH10 CDH11 CDH15 CDH17 CDK1 CDK10 CDK12 CDK2 CDK4 CDK5 CDK6 CDK8 CDK9 CDKN1A CDKN1B CDKN1C CDKN2A CDKN2B CDKN2C CDSN CDX2 CEBPA CEP192 CEP43 CFL1 CFLAR CFTR CHCHD7 CHD2 CHD3 CHD4 CHEK1 CHEK2 CHGA CHMP4B CHMP4C CHMP7 CHRM2 CHRM3 CHRNA1 CHRNA3 CHRNA4 CHRNA5 CHRNB1 CHRNB2 CHRND CHRNE CHRNG CIC CIITA CLCN6 CLIP1 CLPTM1L CLTC CLTCL1 CMTR2 CNBP CNKSR1 CNKSR2 CNOT1 CNOT3 CNOT9 CNTRL COL17A1 COL1A1 COL23A1 COL26A1 COL2A1 COL3A1 COL4A2 COX6C COXFA4 COXFA4L2 CPSF6 CPVL CR1 CRBN CREB1 CREB3L1 CREB3L2 CREBBP CRLF2 CRNKL1 CRNN CRTC1 CRTC3 CSF1R CSF2RA CSF3R CSK CSNK1A1 CSNK2A1 CSNK2B CTBP2 CTC1 CTCF CTLA4 CTNNA2 CTNNB1 CTNND1 CTSH CTSK CTSS CUL1 CUL3 CUL4A CUX1 CXCR4 CYLD CYP11A1 CYP11B1 CYP17A1 CYP19A1 CYP1B1 CYP2A6 CYP2C8 CYSLTR2 DAB2 DAXX DAZAP1 DCC DCLRE1B DCLRE1C DCTN1 DDB1 DDB2 DDC DDIT3 DDR1 DDR2 DDX10 DDX3X DDX41 DDX5 DDX6 DEF8 DEK DGCR8 DHFR DICER1 DIS3 DLC1 DLL1 DLL4 DNAH11 DNAJB1 DNM2 DNMT1 DNMT3A DNMT3B DOCK1 DOCK2 DOCK8 DPYD DRD2 DROSHA DTX1 DUSP10 DUSP16 DUSP8 DVL1 DVL2 E2F1 E2F3 EBF1 EDNRA EED EEF2 EFEMP2 EFTUD2 EGF EGFR EGLN2 EGR2 EHBP1 EHMT2 EIF1AX EIF3E EIF4A2 EIF4B EIF4G1 ELAC2 ELF3 ELF4 ELK4 ELL ELN ELOC EML4 EP300 EP400 EPAS1 EPCAM EPGN EPHA1 EPHA10 EPHA2 EPHA3 EPHA4 EPHA5 EPHA6 EPHA7 EPHA8 EPHB1 EPHB2 EPHB3 EPHB4 EPHB6 EPOR EPS15 ERBB2 ERBB3 ERBB4 ERBIN ERC1 ERCC2 ERCC3 ERCC4 ERCC5 ERCC6 EREG ERG ERLIN2 ESR1 ESR2 ESRP1 ETNK1 ETV1 ETV4 ETV5 ETV6 EWSR1 EXO1 EXOC2 EXT1 EXT2 EZH2 EZR F10 F2 F2R F2RL3 FAAH FADS1 FADS2 FAM114A2 FAM131B FAM174B FANCA FANCB FANCC FANCD2 FANCE FANCF FANCG FANCI FANCL FAS FAT1 FAT3 FAT4 FBLN2 FBXO11 FBXW7 FCGR2B FCRL4 FDPS FEN1 FERMT2 FES FEV FGA FGB FGF1 FGF10 FGF16 FGF17 FGF18 FGF19 FGF2 FGF20 FGF22 FGF23 FGF3 FGF4 FGF5 FGF6 FGF7 FGF8 FGF9 FGFR1 FGFR1OP2 FGFR2 FGFR3 FGFR4 FGG FGR FH FHIT FKBP1A FKBP9 FKBPL FLACC1 FLCN FLI1 FLNA FLT1 FLT3 FLT4 FMN1 FN1 FNTA FNTB FOLR1 FOXA1 FOXA2 FOXD4L1 FOXE1 FOXL2 FOXO1 FOXO3 FOXO4 FOXP1 FOXR1 FRK FRS2 FRS3 FRY FSBP FSTL3 FTO FUBP1 FURIN FUS FXR1 FYN GAB1 GAB2 GABRA1 GABRA2 GABRA3 GABRA4 GABRA5 GABRA6 GABRB1 GABRB2 GABRB3 GABRD GABRE GABRG1 GABRG2 GABRG3 GABRP GABRQ GALNT12 GART GATA1 GATA2 GATA3 GBA1 GLI1 GLRA1 GNA11 GNAI2 GNAQ GNAS GNB1 GNRHR GOLGA5 GOPC GPC3 GPC5 GPD2 GPR37 GPX4 GRB2 GRB7 GREM1 GRIN1 GRIN2A GRIN2B GRIN2C GRIN2D GRIN3A GRIN3B GRM3 GRM4 GRM5 GSK3A GSK3B GSR GTF2H4 GTF2I H1-2 H2AC6 H2AX H2BC11 H2BC12 H2BC15 H2BC4 H2BC5 H2BC9 H3-3A H3-3B H3C1 H3C11 H3C2 H4C9 HAL HAUS6 HAVCR2 HBA1 HBA2 HBB HBEGF HBG2 HCK HDAC1 HDAC10 HDAC11 HDAC2 HDAC3 HDAC4 HDAC5 HDAC6 HDAC7 HDAC8 HDAC9 HERC2 HERPUD1 HEY1 HGF HIF1A HIP1 HK1 HLA-A HLA-B HLA-DPB1 HLA-DRA HLA-DRB1 HLF HMGA1 HMGA2 HMGCR HNF1A HNF1B HNF4G HNRNPA2B1 HOOK3 HOXA11 HOXA13 HOXA9 HOXB13 HOXC11 HOXC13 HOXD11 HOXD13 HOXD3 HPSE HRAS HRH1 HRH2 HSCB HSP90AA1 HSP90AB1 HSPA8 HSPG2 HTR3A HTR3B HTR4 HTRA2 HYKK ICOS IDH1 IDH2 IDO1 IFNAR1 IFNAR2 IFNGR1 IGF1R IGF2 IGF2R IKBKB IKZF1 IL13 IL17F IL1A IL1B IL2 IL2RA IL2RB IL3RA IL4R IL6 IL6ST IL7R IMPA1 IMPDH1 IMPDH2 INCENP ING1 INS INSR IQGAP1 IRAK1 IRF1 IRF4 IRF8 IRS1 IRS2 IRS4 ISX ITCH ITGA2B ITGA6 ITGAV ITGB3 ITGB5 ITGB8 ITK ITPK1 ITPR1 ITPR2 ITPR3 JAG1 JAG2 JAK1 JAK2 JAK3 JAZF1 JUN KALRN KANSL1 KAT2A KAT2B KAT5 KAT6A KAT6B KAT7 KCNA1 KCNA10 KCNA2 KCNA3 KCNA4 KCNA5 KCNA6 KCNA7 KCNB1 KCNB2 KCNC1 KCNC2 KCNC3 KCNC4 KCND1 KCND2 KCND3 KCNF1 KCNG1 KCNG2 KCNG3 KCNG4 KCNH1 KCNH2 KCNH3 KCNH4 KCNH5 KCNH6 KCNH7 KCNH8 KCNJ5 KCNK10 KCNK18 KCNK2 KCNK3 KCNK9 KCNN3 KCNN4 KCNQ1 KCNQ2 KCNQ3 KCNQ4 KCNQ5 KCNS1 KCNS2 KCNS3 KCNV1 KCNV2 KDM1B KDM3B KDM5A KDM5C KDM6A KDM6B KDM7A KDR KDSR KEAP1 KIAA1549 KIF1B KIF5B KIFC1 KIT KITLG KL KLB KLF4 KLF5 KLF6 KLHDC8B KLHL36 KLHL6 KLK2 KLK3 KMT2A KMT2B KMT2C KMT2D KNG1 KNL1 KNSTRN KRAS KRT5 KRT8 KRT83 KRT86 KSR1 KSR2 KTN1 LAMA5 LAMC1 LAMC2 LATS1 LATS2 LCK LDB1 LEF1 LGR6 LHCGR LIFR LIG4 LMNA LMO1 LMO2 LOX LOXL2 LPAR1 LPP LRFN2 LRIG1 LRIG3 LRP1 LRP1B LRP5 LRRC34 LRRFIP1 LSP1 LTA LTB LYL1 LYN LZTR1 LZTS1 MACC1 MAD1L1 MAD2L2 MAF MAFB MALT1 MAML1 MAML2 MAML3 MAMLD1 MAP1S MAP2K1 MAP2K2 MAP2K4 MAP2K7 MAP3K1 MAP3K11 MAP3K13 MAP3K7 MAPK1 MAPK11 MAPK14 MAPK3 MAPKAPK5 MARCHF8 MARK2 MARK3 MAX MB21D2 MC1R MCC MCL1 MCM8 MDC1 MDM2 MDM4 MECOM MED12 MEN1 MET METAP2 MFN2 MGMT MINPP1 MITF MLF1 MLH1 MLH3 MLLT1 MLLT10 MLLT11 MLLT3 MMP1 MMP12 MMP13 MMP14 MMP2 MMP3 MMP7 MMP8 MMP9 MN1 MPL MPRIP MPZL3 MRE11 MRTFA MS4A1 MSH2 MSH3 MSH5 MSH6 MSI2 MSN MTAP MTCP1 MTOR MTX1 MUC1 MUC16 MUC21 MUC4 MUC5AC MUC5B MUTYH MX1 MX2 MXI1 MYB MYBL2 MYC MYCL MYCN MYD88 MYH11 MYH9 MYNN MYO18A MYO5A MYO9B MYOD1 MYRF NAB2 NBEA NBN NCAM1 NCBP1 NCK1 NCOA1 NCOA2 NCOA4 NCOR1 NCOR2 NDRG1 NDUFA1 NDUFA10 NDUFA11 NDUFA12 NDUFA13 NDUFA2 NDUFA3 NDUFA5 NDUFA6 NDUFA7 NDUFA8 NDUFA9 NDUFAB1 NDUFAF1 NDUFAF2 NDUFAF3 NDUFAF4 NDUFB1 NDUFB10 NDUFB11 NDUFB2 NDUFB3 NDUFB4 NDUFB5 NDUFB6 NDUFB7 NDUFB8 NDUFB9 NDUFC1 NDUFC2 NDUFS1 NDUFS2 NDUFS3 NDUFS4 NDUFS5 NDUFS6 NDUFS7 NDUFS8 NDUFV1 NDUFV2 NDUFV3 NEFH NEIL1 NEK10 NELFCD NELFE NF1 NF2 NFATC2 NFE2L2 NFIB NFKB1 NFKB2 NFKBIA NFKBIE NIN NKX2-1 NOC2L NONO NOP56 NOS1 NOTCH1 NOTCH2 NOTCH4 NPEPPS NPM1 NPRL2 NPY4R NR3C1 NR4A1 NR4A3 NR5A2 NRAS NRG1 NRG2 NRG3 NRG4 NSD1 NSD2 NSD3 NT5C2 NT5C3A NTHL1 NTRK1 NTRK2 NTRK3 NTSR1 NUMA1 NUP153 NUP214 NUP88 NUP93 NUP98 NUTM1 NUTM2B NXF1 OCA2 ODC1 OGG1 OGT OLIG2 OPCML OPRD1 OPRK1 OPRM1 OR5V1 OSMR P2RY12 P2RY8 PABPC1 PALB2 PALLD PAPSS1 PARP1 PARP2 PARP3 PATZ1 PAX3 PAX5 PAX7 PAX8 PBRM1 PBX1 PCBP1 PCM1 PDCD1 PDCD1LG2 PDE3A PDE3B PDE4D PDE5A PDGFA PDGFB PDGFRA PDGFRB PDGFRL PDPK1 PER1 PEX14 PFDN5 PGF PGR PHC3 PHF6 PHLDB1 PHLPP1 PHLPP2 PHOX2B PICALM PIGU PIK3AP1 PIK3CA PIK3CB PIK3CD PIK3CG PIK3R1 PIK3R2 PIK3R3 PIK3R5 PIM1 PIP4K2A PIP5K1A PLA2G6 PLAG1 PLBD1 PLCB1 PLCB2 PLCB4 PLCE1 PLCG1 PLCG2 PLG PLK1 PML PMS2 POGLUT3 POLA1 POLA2 POLD1 POLD2 POLD3 POLD4 POLE POLE2 POLE3 POLG POLK POLQ POLR2A POLR2F POMC PORCN POT1 POU2AF1 POU2F2 POU5F1 POU5F1B POU6F2 PPARG PPAT PPFIBP1 PPIA PPM1D PPP2CA PPP2CB PPP2R1A PPP2R1B PPP2R5A PPP2R5B PPP2R5C PPP2R5D PPP2R5E PPP3CA PPP5C PPP6C PPT2 PRC1 PRCC PRDM1 PRDM16 PREX1 PREX2 PRF1 PRIM1 PRIM2 PRKAA1 PRKACA PRKAR1A PRKCA PRKCB PRKCD PRKCE PRKCG PRKCH PRKCI PRKCQ PRKCZ PRKD1 PRKD2 PRKD3 PRMT5 PSCA PSIP1 PSMA1 PSMA3 PSMA4 PSMA5 PSMA6 PSMA7 PSMA8 PSMB1 PSMB10 PSMB11 PSMB3 PSMB4 PSMB5 PSMB6 PSMB7 PSMB8 PSMB9 PSMD3 PSMD4 PSMD7 PSMD8 PTCH1 PTCH2 PTEN PTGS1 PTGS2 PTK6 PTPN11 PTPN12 PTPN13 PTPN14 PTPN2 PTPN22 PTPN6 PTPRB PTPRC PTPRD PTPRJ PTPRK PTPRT QKI RAC1 RAC2 RAD17 RAD21 RAD50 RAD51 RAD51B RAD51C RAD51D RAD54B RAD54L RAF1 RAG1 RALGDS RALY RANBP2 RANBP9 RAP1A RAP1B RAP1GDS1 RARA RARB RARG RASA1 RASA2 RASGRF1 RB1 RB1CC1 RBL2 RBM10 RBM39 RBPJ RBX1 RCC2 RECQL4 REL RELA REST RET RFWD3 RFX6 RGPD3 RGS22 RGS7 RHEB RHOA RHOG RHOH RHOU RHPN2 RICTOR RING1 RIPK1 RMI2 RNASEL RNF213 RNF43 RNF6 ROBO2 ROCK1 ROS1 RPA1 RPL10 RPL22 RPL5 RPN1 RPS27A RPS3A RPS6KA2 RPS6KA3 RPS6KB1 RPTOR RRAGC RRAS2 RRM1 RRM2 RRM2B RSPO1 RSPO2 RSPO3 RTEL1 RUNX1 RUNX1T1 RXRA RXRB RXRG SAE1 SALL4 SATB1 SBDS SCARB1 SCN10A SCN11A SCN1A SCN2A SCN3A SCN4A SCN5A SCN7A SCN8A SCN9A SDC1 SDC4 SDHA SDHAF2 SDHB SDHC SDHD SEH1L SEPTIN9 SERPINC1 SET SETBP1 SETD1B SETD2 SETDB1 SF3B1 SF3B2 SFN SFPQ SFRP4 SGK1 SH2B3 SH2D1A SH3GL1 SHC1 SIN3A SIRPA SIX1 SKAP1 SKIC2 SKP1 SKP2 SLAMF7 SLC16A8 SLC22A1 SLC22A3 SLC34A2 SLC44A4 SLC45A2 SLC45A3 SLC4A7 SLC67A1 SLC6A18 SLC6A2 SLC6A3 SLC6A4 SLCO1B1 SLCO2A1 SLX4 SMAD2 SMAD3 SMAD4 SMAD7 SMARCA4 SMARCB1 SMARCD1 SMARCE1 SMC1A SMG6 SMO SND1 SNW1 SOCS1 SOS1 SOX2 SOX9 SP140 SP3 SPEN SPOP SPRED1 SPRED2 SPRED3 SPSB2 SPTBN1 SPTBN4 SRC SRD5A1 SRD5A2 SRD5A3 SRGAP1 SRMS SRSF2 SRSF3 SS18 SS18L1 SSTR1 SSTR2 SSTR3 SSTR4 SSTR5 SSX1 SSX2 SSX4 ST6GAL1 ST6GALNAC5 STAG1 STAG2 STAT1 STAT3 STAT5B STAT6 STIL STK11 STN1 STRN STX5 SUFU SUN2 SUZ12 SV2A SYK SYNGAP1 TACR1 TACSTD2 TAF1 TAF1B TAF1C TAL1 TAL2 TBCD TBL1XR1 TBX3 TCEA1 TCF12 TCF25 TCF3 TCF7L2 TCL1A TEC TEK TENT4A TENT5C TERT TET1 TET2 TF TFAP4 TFDP1 TFE3 TFEB TFG TFPT TFRC TGFA TGFB1 TGFB2 TGFB3 TGFBR1 TGFBR2 TGIF1 TGM3 THBS1 THBS3 THRA THRB TIMM17A TIPARP TLL1 TLN1 TLR4 TLR7 TLR9 TLX1 TLX3 TMEM127 TMOD1 TMPRSS2 TNC TNF TNFAIP3 TNFRSF10A TNFRSF10B TNFRSF13B TNFRSF14 TNFRSF17 TNFRSF8 TNFSF10 TNFSF11 TNKS TNKS2 TNRC6B TNS3 TOP1 TOP1MT TOP2A TOP2B TOPBP1 TOX3 TP53 TP63 TP73 TPM3 TPM4 TPMT TPR TPX2 TRAF3 TRAF7 TRAK1 TRAT1 TRIM24 TRIM27 TRIM31 TRIM33 TRIM46 TRIP11 TRPV1 TRRAP TSC1 TSC2 TSHR TTC28 TUBA1A TUBA1B TUBA1C TUBA3C TUBA3E TUBA4A TUBB TUBB1 TUBB2A TUBB2B TUBB3 TUBB4A TUBB4B TUBB6 TUBB8 TXNRD1 TYMP TYMS TYR U2AF1 UBA52 UBB UBC UBE2A UBE2D2 UBE2M UBE2T UBR5 ULK4 USP44 USP6 USP7 USP8 USP9X UTP23 VAC14 VAV1 VAV2 VCL VDR VEGFA VHL VMP1 VTI1A VWF WAS WHR1 WIF1 WNK1 WNK2 WRAP53 WRN WT1 WWOX WWTR1 XBP1 XDH XPA XPC XPO1 XRCC2 XRCC3 XRN2 YES1 YWHAB YWHAE ZBTB16 ZBTB7B ZC3HAV1 ZEB1 ZEB2 ZFHX3 ZFYVE9 ZGPAT ZMIZ1 ZMYM2 ZNF148 ZNF165 ZNF331 ZNF365 ZNF384 ZNF521 ZNRF3 ZRSR2
Column: 41467_2025_64236_MOESM3_ESM.xlsx-S6_Open_Targets_Cancer_Genes-Supplementary_data_6_List_of_cancer_nominated_genes_from_Open_Targets_API

Genes (1691): A1CF ABCB1 ABI1 ABL1 ABL2 ABO ABRAXAS1 ACE ACIN1 ACKR3 ACOXL ACSL3 ACTA2 ACTB ACTG1 ACTN1 ACTR1A ACVR1 ACVR1B ACVR2A ADA ADCY9 ADH1B ADORA3 ADRA1A ADRA1B ADRA1D ADRA2A ADRA2B ADRA2C ADRB1 ADRB2 ADRB3 AFDN AFF1 AFF3 AFF4 AGER AGGF1 AGK AGTR1 AGTRAP AJUBA AKAP9 AKT1 AKT2 AKT3 ALB ALDH2 ALDH5A1 ALK AMER1 ANGPT1 ANGPT2 ANK1 ANKLE1 ANKRD11 AP2M1 AP3B1 APBB1IP APC APOB APOBEC3A APOBEC3B APOM AR ARAF AREG ARHGAP26 ARHGAP35 ARHGAP5 ARHGEF10 ARHGEF10L ARHGEF12 ARHGEF5 ARID1A ARID1B ARID2 ARID5B ARNT ARRB1 ARRB2 ASH1L ASPSCR1 ASXL1 ASXL2 ATF1 ATF7IP ATG7 ATIC ATM ATP1A1 ATP1B2 ATP2B3 ATP4A ATP5F1A ATR ATRX ATXN2 ATXN7 AURKA AURKB AVPR2 AXIN1 AXIN2 AXL B2M BABAM1 BACH2 BAG4 BAK1 BAP1 BARD1 BAX BAZ1A BAZ1B BCAR1 BCL10 BCL11A BCL11B BCL2 BCL2L1 BCL2L11 BCL2L12 BCL2L2 BCL2L2-PABPN1 BCL3 BCL6 BCL7A BCL9 BCL9L BCLAF1 BCOR BCORL1 BCR BID BIRC2 BIRC3 BIRC6 BLK BLM BMF BMI1 BMP2 BMP4 BMP5 BMPR1A BOC BPIFB2 BRAF BRAP BRCA1 BRCA2 BRD3 BRD4 BRD7 BRIP1 BTC BTG1 BTK BTNL2 BUB1 BUB1B C1GALT1 C1GALT1C1 C9 CA9 CABLES2 CACNA1B CACNA1D CACNA2D1 CALR CAMTA1 CANT1 CARD11 CARS1 CASP10 CASP3 CASP8 CASP9 CBFA2T3 CBFB CBL CBLB CBLC CBX7 CBX8 CCDC170 CCDC6 CCHCR1 CCNA1 CCNA2 CCNB1IP1 CCNC CCND1 CCND2 CCND3 CCNE1 CCR4 CCR6 CCR7 CD19 CD209 CD22 CD274 CD28 CD33 CD38 CD3D CD3E CD3G CD4 CD52 CD58 CD74 CD79A CD79B CD80 CD86 CDC20 CDC37 CDC42 CDC73 CDCA7L CDH1 CDH10 CDH11 CDH15 CDH17 CDK1 CDK10 CDK12 CDK2 CDK4 CDK5 CDK6 CDK8 CDK9 CDKN1A CDKN1B CDKN1C CDKN2A CDKN2B CDKN2C CDSN CDX2 CEBPA CEP192 CEP43 CFL1 CFLAR CFTR CHCHD7 CHD2 CHD3 CHD4 CHEK1 CHEK2 CHGA CHMP4B CHMP4C CHMP7 CHRM2 CHRM3 CHRNA1 CHRNA3 CHRNA4 CHRNA5 CHRNB1 CHRNB2 CHRND CHRNE CHRNG CIC CIITA CLCN6 CLIP1 CLPTM1L CLTC CLTCL1 CMTR2 CNBP CNKSR1 CNKSR2 CNOT1 CNOT3 CNOT9 CNTRL COL17A1 COL1A1 COL23A1 COL26A1 COL2A1 COL3A1 COL4A2 COX6C COXFA4 COXFA4L2 CPSF6 CPVL CR1 CRBN CREB1 CREB3L1 CREB3L2 CREBBP CRLF2 CRNKL1 CRNN CRTC1 CRTC3 CSF1R CSF2RA CSF3R CSK CSNK1A1 CSNK2A1 CSNK2B CTBP2 CTC1 CTCF CTLA4 CTNNA2 CTNNB1 CTNND1 CTSH CTSK CTSS CUL1 CUL3 CUL4A CUX1 CXCR4 CYLD CYP11A1 CYP11B1 CYP17A1 CYP19A1 CYP1B1 CYP2A6 CYP2C8 CYSLTR2 DAB2 DAXX DAZAP1 DCC DCLRE1B DCLRE1C DCTN1 DDB1 DDB2 DDC DDIT3 DDR1 DDR2 DDX10 DDX3X DDX41 DDX5 DDX6 DEF8 DEK DGCR8 DHFR DICER1 DIS3 DLC1 DLL1 DLL4 DNAH11 DNAJB1 DNM2 DNMT1 DNMT3A DNMT3B DOCK1 DOCK2 DOCK8 DPYD DRD2 DROSHA DTX1 DUSP10 DUSP16 DUSP8 DVL1 DVL2 E2F1 E2F3 EBF1 EDNRA EED EEF2 EFEMP2 EFTUD2 EGF EGFR EGLN2 EGR2 EHBP1 EHMT2 EIF1AX EIF3E EIF4A2 EIF4B EIF4G1 ELAC2 ELF3 ELF4 ELK4 ELL ELN ELOC EML4 EP300 EP400 EPAS1 EPCAM EPGN EPHA1 EPHA10 EPHA2 EPHA3 EPHA4 EPHA5 EPHA6 EPHA7 EPHA8 EPHB1 EPHB2 EPHB3 EPHB4 EPHB6 EPOR EPS15 ERBB2 ERBB3 ERBB4 ERBIN ERC1 ERCC2 ERCC3 ERCC4 ERCC5 ERCC6 EREG ERG ERLIN2 ESR1 ESR2 ESRP1 ETNK1 ETV1 ETV4 ETV5 ETV6 EWSR1 EXO1 EXOC2 EXT1 EXT2 EZH2 EZR F10 F2 F2R F2RL3 FAAH FADS1 FADS2 FAM114A2 FAM131B FAM174B FANCA FANCB FANCC FANCD2 FANCE FANCF FANCG FANCI FANCL FAS FAT1 FAT3 FAT4 FBLN2 FBXO11 FBXW7 FCGR2B FCRL4 FDPS FEN1 FERMT2 FES FEV FGA FGB FGF1 FGF10 FGF16 FGF17 FGF18 FGF19 FGF2 FGF20 FGF22 FGF23 FGF3 FGF4 FGF5 FGF6 FGF7 FGF8 FGF9 FGFR1 FGFR1OP2 FGFR2 FGFR3 FGFR4 FGG FGR FH FHIT FKBP1A FKBP9 FKBPL FLACC1 FLCN FLI1 FLNA FLT1 FLT3 FLT4 FMN1 FN1 FNTA FNTB FOLR1 FOXA1 FOXA2 FOXD4L1 FOXE1 FOXL2 FOXO1 FOXO3 FOXO4 FOXP1 FOXR1 FRK FRS2 FRS3 FRY FSBP FSTL3 FTO FUBP1 FURIN FUS FXR1 FYN GAB1 GAB2 GABRA1 GABRA2 GABRA3 GABRA4 GABRA5 GABRA6 GABRB1 GABRB2 GABRB3 GABRD GABRE GABRG1 GABRG2 GABRG3 GABRP GABRQ GALNT12 GART GATA1 GATA2 GATA3 GBA1 GLI1 GLRA1 GNA11 GNAI2 GNAQ GNAS GNB1 GNRHR GOLGA5 GOPC GPC3 GPC5 GPD2 GPR37 GPX4 GRB2 GRB7 GREM1 GRIN1 GRIN2A GRIN2B GRIN2C GRIN2D GRIN3A GRIN3B GRM3 GRM4 GRM5 GSK3A GSK3B GSR GTF2H4 GTF2I H1-2 H2AC6 H2AX H2BC11 H2BC12 H2BC15 H2BC4 H2BC5 H2BC9 H3-3A H3-3B H3C1 H3C11 H3C2 H4C9 HAL HAUS6 HAVCR2 HBA1 HBA2 HBB HBEGF HBG2 HCK HDAC1 HDAC10 HDAC11 HDAC2 HDAC3 HDAC4 HDAC5 HDAC6 HDAC7 HDAC8 HDAC9 HERC2 HERPUD1 HEY1 HGF HIF1A HIP1 HK1 HLA-A HLA-B HLA-DPB1 HLA-DRA HLA-DRB1 HLF HMGA1 HMGA2 HMGCR HNF1A HNF1B HNF4G HNRNPA2B1 HOOK3 HOXA11 HOXA13 HOXA9 HOXB13 HOXC11 HOXC13 HOXD11 HOXD13 HOXD3 HPSE HRAS HRH1 HRH2 HSCB HSP90AA1 HSP90AB1 HSPA8 HSPG2 HTR3A HTR3B HTR4 HTRA2 HYKK ICOS IDH1 IDH2 IDO1 IFNAR1 IFNAR2 IFNGR1 IGF1R IGF2 IGF2R IKBKB IKZF1 IL13 IL17F IL1A IL1B IL2 IL2RA IL2RB IL3RA IL4R IL6 IL6ST IL7R IMPA1 IMPDH1 IMPDH2 INCENP ING1 INS INSR IQGAP1 IRAK1 IRF1 IRF4 IRF8 IRS1 IRS2 IRS4 ISX ITCH ITGA2B ITGA6 ITGAV ITGB3 ITGB5 ITGB8 ITK ITPK1 ITPR1 ITPR2 ITPR3 JAG1 JAG2 JAK1 JAK2 JAK3 JAZF1 JUN KALRN KANSL1 KAT2A KAT2B KAT5 KAT6A KAT6B KAT7 KCNA1 KCNA10 KCNA2 KCNA3 KCNA4 KCNA5 KCNA6 KCNA7 KCNB1 KCNB2 KCNC1 KCNC2 KCNC3 KCNC4 KCND1 KCND2 KCND3 KCNF1 KCNG1 KCNG2 KCNG3 KCNG4 KCNH1 KCNH2 KCNH3 KCNH4 KCNH5 KCNH6 KCNH7 KCNH8 KCNJ5 KCNK10 KCNK18 KCNK2 KCNK3 KCNK9 KCNN3 KCNN4 KCNQ1 KCNQ2 KCNQ3 KCNQ4 KCNQ5 KCNS1 KCNS2 KCNS3 KCNV1 KCNV2 KDM1B KDM3B KDM5A KDM5C KDM6A KDM6B KDM7A KDR KDSR KEAP1 KIAA1549 KIF1B KIF5B KIFC1 KIT KITLG KL KLB KLF4 KLF5 KLF6 KLHDC8B KLHL36 KLHL6 KLK2 KLK3 KMT2A KMT2B KMT2C KMT2D KNG1 KNL1 KNSTRN KRAS KRT5 KRT8 KRT83 KRT86 KSR1 KSR2 KTN1 LAMA5 LAMC1 LAMC2 LATS1 LATS2 LCK LDB1 LEF1 LGR6 LHCGR LIFR LIG4 LMNA LMO1 LMO2 LOX LOXL2 LPAR1 LPP LRFN2 LRIG1 LRIG3 LRP1 LRP1B LRP5 LRRC34 LRRFIP1 LSP1 LTA LTB LYL1 LYN LZTR1 LZTS1 MACC1 MAD1L1 MAD2L2 MAF MAFB MALT1 MAML1 MAML2 MAML3 MAMLD1 MAP1S MAP2K1 MAP2K2 MAP2K4 MAP2K7 MAP3K1 MAP3K11 MAP3K13 MAP3K7 MAPK1 MAPK11 MAPK14 MAPK3 MAPKAPK5 MARCHF8 MARK2 MARK3 MAX MB21D2 MC1R MCC MCL1 MCM8 MDC1 MDM2 MDM4 MECOM MED12 MEF2B MEN1 MET METAP2 MFN2 MGMT MINPP1 MITF MLF1 MLH1 MLH3 MLLT1 MLLT10 MLLT11 MLLT3 MMP1 MMP12 MMP13 MMP14 MMP2 MMP3 MMP7 MMP8 MMP9 MN1 MPL MPRIP MPZL3 MRE11 MRTFA MS4A1 MSH2 MSH3 MSH5 MSH6 MSI2 MSN MT-ND1 MT-ND2 MT-ND3 MT-ND4 MT-ND4L MT-ND5 MT-ND6 MTAP MTCP1 MTOR MTX1 MUC1 MUC16 MUC21 MUC4 MUC5AC MUC5B MUTYH MX1 MX2 MXI1 MYB MYBL2 MYC MYCL MYCN MYD88 MYH11 MYH9 MYNN MYO18A MYO5A MYO9B MYOD1 MYRF NAB2 NBEA NBN NCAM1 NCBP1 NCK1 NCOA1 NCOA2 NCOA4 NCOR1 NCOR2 NDRG1 NDUFA1 NDUFA10 NDUFA11 NDUFA12 NDUFA13 NDUFA2 NDUFA3 NDUFA5 NDUFA6 NDUFA7 NDUFA8 NDUFA9 NDUFAB1 NDUFAF1 NDUFAF2 NDUFAF3 NDUFAF4 NDUFB1 NDUFB10 NDUFB11 NDUFB2 NDUFB3 NDUFB4 NDUFB5 NDUFB6 NDUFB7 NDUFB8 NDUFB9 NDUFC1 NDUFC2 NDUFS1 NDUFS2 NDUFS3 NDUFS4 NDUFS5 NDUFS6 NDUFS7 NDUFS8 NDUFV1 NDUFV2 NDUFV3 NEFH NEIL1 NEK10 NELFCD NELFE NF1 NF2 NFATC2 NFE2L2 NFIB NFKB1 NFKB2 NFKBIA NFKBIE NIN NKX2-1 NOC2L NONO NOP56 NOS1 NOTCH1 NOTCH2 NOTCH4 NPEPPS NPM1 NPRL2 NPY4R NR3C1 NR4A1 NR4A3 NR5A2 NRAS NRG1 NRG2 NRG3 NRG4 NSD1 NSD2 NSD3 NT5C2 NT5C3A NTHL1 NTRK1 NTRK2 NTRK3 NTSR1 NUMA1 NUP153 NUP214 NUP88 NUP93 NUP98 NUTM1 NUTM2B NXF1 OCA2 ODC1 OGG1 OGT OLIG2 OPCML OPRD1 OPRK1 OPRM1 OR5V1 OSMR P2RY12 P2RY8 PABPC1 PALB2 PALLD PAPSS1 PARP1 PARP2 PARP3 PATZ1 PAX3 PAX5 PAX7 PAX8 PBRM1 PBX1 PCBP1 PCM1 PDCD1 PDCD1LG2 PDE3A PDE3B PDE4D PDE5A PDGFA PDGFB PDGFRA PDGFRB PDGFRL PDPK1 PER1 PEX14 PFDN5 PGF PGR PHC3 PHF6 PHLDB1 PHLPP1 PHLPP2 PHOX2B PICALM PIGU PIK3AP1 PIK3CA PIK3CB PIK3CD PIK3CG PIK3R1 PIK3R2 PIK3R3 PIK3R5 PIM1 PIP4K2A PIP5K1A PLA2G6 PLAG1 PLBD1 PLCB1 PLCB2 PLCB4 PLCE1 PLCG1 PLCG2 PLG PLK1 PML PMS2 POGLUT3 POLA1 POLA2 POLD1 POLD2 POLD3 POLD4 POLE POLE2 POLE3 POLG POLK POLQ POLR2A POLR2F POMC PORCN POT1 POU2AF1 POU2F2 POU5F1 POU5F1B POU6F2 PPARG PPAT PPFIBP1 PPIA PPM1D PPP2CA PPP2CB PPP2R1A PPP2R1B PPP2R5A PPP2R5B PPP2R5C PPP2R5D PPP2R5E PPP3CA PPP5C PPP6C PPT2 PRC1 PRCC PRDM1 PRDM16 PREX1 PREX2 PRF1 PRIM1 PRIM2 PRKAA1 PRKACA PRKAR1A PRKCA PRKCB PRKCD PRKCE PRKCG PRKCH PRKCI PRKCQ PRKCZ PRKD1 PRKD2 PRKD3 PRMT5 PSCA PSIP1 PSMA1 PSMA3 PSMA4 PSMA5 PSMA6 PSMA7 PSMA8 PSMB1 PSMB10 PSMB11 PSMB3 PSMB4 PSMB5 PSMB6 PSMB7 PSMB8 PSMB9 PSMD3 PSMD4 PSMD7 PSMD8 PTCH1 PTCH2 PTEN PTGS1 PTGS2 PTK6 PTPN11 PTPN12 PTPN13 PTPN14 PTPN2 PTPN22 PTPN6 PTPRB PTPRC PTPRD PTPRJ PTPRK PTPRT QKI RAC1 RAC2 RAD17 RAD21 RAD50 RAD51 RAD51B RAD51C RAD51D RAD54B RAD54L RAF1 RAG1 RALGDS RALY RANBP2 RANBP9 RAP1A RAP1B RAP1GDS1 RARA RARB RARG RASA1 RASA2 RASGRF1 RB1 RB1CC1 RBL2 RBM10 RBM39 RBPJ RBX1 RCC2 RECQL4 REL RELA REST RET RFWD3 RFX6 RGPD3 RGS22 RGS7 RHEB RHOA RHOG RHOH RHOU RHPN2 RICTOR RING1 RIPK1 RMI2 RNASEL RNF213 RNF43 RNF6 ROBO2 ROCK1 ROS1 RPA1 RPL10 RPL22 RPL5 RPN1 RPS27A RPS3A RPS6KA2 RPS6KA3 RPS6KB1 RPTOR RRAGC RRAS2 RRM1 RRM2 RRM2B RSPO1 RSPO2 RSPO3 RTEL1 RUNX1 RUNX1T1 RXRA RXRB RXRG SAE1 SALL4 SATB1 SBDS SCARB1 SCN10A SCN11A SCN1A SCN2A SCN3A SCN4A SCN5A SCN7A SCN8A SCN9A SDC1 SDC4 SDHA SDHAF2 SDHB SDHC SDHD SEH1L SEPTIN9 SERPINC1 SET SETBP1 SETD1B SETD2 SETDB1 SF3B1 SF3B2 SFN SFPQ SFRP4 SGK1 SH2B3 SH2D1A SH3GL1 SHC1 SIN3A SIRPA SIX1 SKAP1 SKIC2 SKP1 SKP2 SLAMF7 SLC16A8 SLC22A1 SLC22A3 SLC34A2 SLC44A4 SLC45A2 SLC45A3 SLC4A7 SLC67A1 SLC6A18 SLC6A2 SLC6A3 SLC6A4 SLCO1B1 SLCO2A1 SLX4 SMAD2 SMAD3 SMAD4 SMAD7 SMARCA4 SMARCB1 SMARCD1 SMARCE1 SMC1A SMG6 SMO SND1 SNW1 SOCS1 SOS1 SOX2 SOX9 SP140 SP3 SPEN SPOP SPRED1 SPRED2 SPRED3 SPSB2 SPTBN1 SPTBN4 SRC SRD5A1 SRD5A2 SRD5A3 SRGAP1 SRMS SRSF2 SRSF3 SS18 SS18L1 SSTR1 SSTR2 SSTR3 SSTR4 SSTR5 SSX1 SSX2 SSX4 ST6GAL1 ST6GALNAC5 STAG1 STAG2 STAT1 STAT3 STAT5B STAT6 STIL STK11 STN1 STRN STX5 SUFU SUN2 SUZ12 SV2A SYK SYNGAP1 TACR1 TACSTD2 TAF1 TAF1B TAF1C TAL1 TAL2 TBCD TBL1XR1 TBX3 TCEA1 TCF12 TCF25 TCF3 TCF7L2 TCL1A TEC TEK TENT4A TENT5C TERT TET1 TET2 TF TFAP4 TFDP1 TFE3 TFEB TFG TFPT TFRC TGFA TGFB1 TGFB2 TGFB3 TGFBR1 TGFBR2 TGIF1 TGM3 THBS1 THBS3 THRA THRB TIMM17A TIPARP TLL1 TLN1 TLR4 TLR7 TLR9 TLX1 TLX3 TMEM127 TMOD1 TMPRSS2 TNC TNF TNFAIP3 TNFRSF10A TNFRSF10B TNFRSF13B TNFRSF14 TNFRSF17 TNFRSF8 TNFSF10 TNFSF11 TNKS TNKS2 TNRC6B TNS3 TOP1 TOP1MT TOP2A TOP2B TOPBP1 TOX3 TP53 TP63 TP73 TPM3 TPM4 TPMT TPR TPX2 TRAF3 TRAF7 TRAK1 TRAT1 TRIM24 TRIM27 TRIM31 TRIM33 TRIM46 TRIP11 TRPV1 TRRAP TSC1 TSC2 TSHR TTC28 TUBA1A TUBA1B TUBA1C TUBA3C TUBA3E TUBA4A TUBB TUBB1 TUBB2A TUBB2B TUBB3 TUBB4A TUBB4B TUBB6 TUBB8 TXNRD1 TYMP TYMS TYR U2AF1 UBA52 UBB UBC UBE2A UBE2D2 UBE2M UBE2T UBR5 ULK4 USP44 USP6 USP7 USP8 USP9X UTP23 VAC14 VAV1 VAV2 VCL VDR VEGFA VHL VMP1 VTI1A VWF WAS WHR1 WIF1 WNK1 WNK2 WRAP53 WRN WT1 WWOX WWTR1 XBP1 XDH XPA XPC XPO1 XRCC2 XRCC3 XRN2 YES1 YWHAB YWHAE ZBTB16 ZBTB7B ZC3HAV1 ZEB1 ZEB2 ZFHX3 ZFYVE9 ZGPAT ZMIZ1 ZMYM2 ZNF148 ZNF165 ZNF331 ZNF365 ZNF384 ZNF521 ZNRF3 ZRSR2
Column: 41467_2025_64236_MOESM3_ESM.xlsx-S6_Open_Targets_Cancer_Genes-Unnamed_1

Genes (82): ADRA1D APOM ARHGAP5 ARHGEF12 ARHGEF5 ATM ATP1B2 BACH2 BAK1 BTG1 CCND1 CD58 CD79B COL3A1 CRNKL1 CRTC1 CSF3R CSNK2B CUX1 CYP11B1 DRD2 EPHA1 ERCC2 FAM131B FCRL4 FGA FGB FGG FGR GRIN2B HAVCR2 HDAC10 HNRNPA2B1 IGF2 INS ITK ITPR3 KCNB2 KCNK10 KDM1B KIAA1549 KSR2 LTA LTB LZTS1 MAPK11 MARK3 MLLT11 MMP7 MSH5 NCOA2 NDUFC1 NDUFV2 NFE2L2 OGT PABPC1 PLCB1 POLQ PPARG PRDM1 PRKCA PRKD1 PTEN RAD51B RAG1 RARA SCN4A SMAD4 SPTBN4 STN1 TAF1 TGFB3 TNF TOP2A TPMT TRIP11 U2AF1 UBA52 USP6 WNK1 WWTR1 ZC3HAV1
Column: 41467_2025_64236_MOESM3_ESM.xlsx-S7_Rare_variant_SCANG_tests-Unnamed_3

Genes (125): ACTR2 AGPAT3 ARPC4 BACE1 C1orf54 CERT1 CFP CMPK2 CORO1B COTL1 CSF2RA CXCL16 CYB5R2 CYLD DBP DDX60 DSC2 E2F1 EIF2AK2 ENTREP3 EVC FAM131A FBP1 FNDC10 GABBR1 GATM GNB2 GNPTG GOLM1 GPBAR1 GRK5 HERC3 HIP1R HK3 HRAS HSD3B7 HYAL2 ICAM2 IDH2 IFI6 IFIH1 IFIT2 IL11RA IRF7 IRF9 ISG15 ITGA4 ITPKC KIAA0930 KIAA1958 KLHDC7B KLHL22 LAMP5 LAMTOR4 LARS2 LRP10 MACROH2A2 MAGED2 MAP1LC3A MIF4GD MMP14 MRPL39 MSI2 NAGA NAXE NECAP2 NHERF2 NKTR NPRL2 PAGR1 PBRM1 PDP1 PIK3C2B PINLYP PLD3 PML PNPT1 PNRC2 PPP4R3B RFK RNF144A RUFY4 SCPEP1 SELENON SLC25A40 SMAD3 SMIM5 SMTN SNX10 SNX22 SOX12 SPATS2L SPESP1 SPG11 SRSF11 TBC1D12 TCF7L2 TCL1A TCN2 TFR2 TKTL1 TMEM126A TMEM205 TNNI2 TOR4A TP53I3 TPCN2 TPP1 TRMU TSPAN13 TTYH3 UACA UNC93B1 USP24 VKORC1 WBP1 WDR41 WDR91 WWC2 ZDHHC4 ZFP36L1 ZNF419 ZNF491 ZNF628 ZSCAN31
Column: 41467_2025_64236_MOESM3_ESM.xlsx-S8_GEM-gene_expression-Unnamed_5

Genes (33): ATM BCL2L1 CD164 CD302 CHEK2 CIMAP1B CNTROB DLK1 DNAH2 FLT3 GATA2 HLA-C IL12A ITPR2 LY75 MSI2 PARP1 PURB RABIF RUNX1 SENP7 SETBP1 SMC4 STN1 TCL1A TERT TET2 THADA TP53 TSC22D2 TYMP ZFP36L2 ZNF318
Column: 41467_2025_64236_MOESM3_ESM.xlsx-S10_CHIP_GWAS_genes-Supplementary_data_10_GWAS_genes_identified_from_Kessler_et_al_Nature_2022

Genes (35): ACVRL1 ARHGAP25 ATF7IP ATM BCL2 C11orf65 CENPN CYTH1 DLK1 FOXS1 HOXA2 ITPR2 KRABD3 LTBR MAD1L1 MECOM NFKB1 NUP205 PMF1-BGLAP PPP2CB RBPMS RNF220 RPN1 SERP1 SETD2 SLC35B1 SPDL1 TAF8 TCL1A TCL1B TERT TP53 UQCRC1 ZBTB20 ZBTB24
Column: 41467_2025_64236_MOESM3_ESM.xlsx-S11_mCA_GWAS_genes-Supplementary_data_11_mCA_GWAS_genes_reported_in_Zekavat_et_al_Nature_Medicine_2021

Genes (72): ASXL1 ASXL2 BCOR BCORL1 BRAF BRCC3 CBL CBLB CEBPA CREBBP CTCF CUX1 DNMT3A EED EP300 ETNK1 ETV6 EZH2 FLT3 GATA1 GATA2 GATA3 GNA13 GNAS GNB1 IDH1 IDH2 IKZF1 IKZF2 IKZF3 JAK1 JAK2 JAK3 KDM6A KIT KMT2A KRAS LUC7L2 MPL NF1 NPM1 NRAS NXF1 PDS5B PHF6 PHIP PPM1D PRPF8 PTEN PTPN11 RAD21 RUNX1 SETBP1 SETD2 SETDB1 SF3B1 SMC1A SMC3 SRCAP SRSF2 STAG1 STAG2 SUZ12 TET2 TP53 U2AF1 U2AF2 WT1 YLPM1 ZBTB33 ZNF318 ZRSR2
Column: 41467_2025_64236_MOESM3_ESM.xlsx-S12_CHIP_genes-Supplementary_data_12_List_of_CHIP_genes

Genes (5): PRDM16 SCARB1 SMC4 TCL1A TERT
Column: 41467_2025_64236_MOESM5_ESM.pdf-1-TERT

Paper: PMC12532822
